Paper: PMC9519476
Gene lists read by software from the paper's tables and supplementary files (Rummagene). Names were converted to human gene symbols, whatever the organism studied; row order is not kept.

Column: mmc22.xlsx-carcinoma-0_05-0_2-Table_S11_The_differentially_expressed_genes_in_cancer_region_1_versus_cancer_region_2
Genes (251): ABCC1 ABCC5 ACKR3 ACSS1 ADH1C ADH7 AGR2 AHNAK2 AKR1B10 AKR1C1 AKR1C2 AKR1C3 ALDH3A1 ALOX15 AMIGO2 AMTN ANKRD10 ANXA1 APOD AQP3 ARF3 ARGLU1 ATP1B3 ATP6V1F ATRN BTG1 C19orf33 CALML3 CAV2 CBR1 CCT5 CD44 CD81 CD9 CDK5RAP2 CEACAM6 CEBPD CFH CLCA2 CLDN7 CMBL COL7A1 COTL1 COX7B COX7C COXFA4L2 CP CPD CRABP2 CRIP1 CST1 CST2 CST3 CXCL14 CXCL16 CYP4F11 CYP4F3 DEK DHRS3 DNAJB1 DSC3 DSG3 EBPL EFNA1 EIF4A2 ELF3 ENO1 EPCAM ERO1A FABP5 FGB FGFBP2 FGG FIS1 FLNA FLOT1 FOS FXYD3 FZD6 G6PD GABRP GAPDH GAS6 GJA1 GPC1 GPNMB GPX2 GPX4 GSN GSTA1 GSTK1 GSTM3 GSTO1 GTF2I HCLS1 HINT1 HMGA1 HMGB3 HNRNPA1 HSP90AB1 HSPB1 IDH2 IFI27L2 IGFBP2 IGFBP5 IL20RB IP6K2 IRS2 ITGA6 ITGB4 ITGB6 ITM2B JAG1 JUNB KIFC2 KLF5 KRT14 KRT15 KRT17 KRT18 KRT19 KRT5 KRT6A KRT7 KRT8 LAMP1 LAMTOR4 LAPTM4B LCN2 LGALS3 LTB4R LTBP4 LY6D LYPD3 MAL2 MARCKSL1 MDK MGP MIF MMP10 MRPL14 MT1X MUC1 MUC20 MUC4 MXRA7 MYL6 NAA20 NACA NAP1L1 NDUFA1 NDUFS6 NOTCH3 NPNT NQO1 NTRK2 OGT PABPC1 PCED1B PDCD6 PDIA6 PDLIM5 PERP PFN1 PIR PITX1 PKM PKP1 PLEKHS1 PLP2 PPDPF PRDX6 PRNP PRSS8 PTDSS1 PTGR1 PTMS PTN RBM19 RDH10 RPL13 RPL17 RPL31 RPL37 RPL41 RPL8 RPS10 RPS18 RPS19 RPS26 RPS4X RPS4Y1 RPSA S100A2 S100A4 S100A9 S100P SCD SDC4 SDCBP2 SELENOW SFN SFRP2 SLC12A8 SLC38A1 SLC44A4 SLPI SMAGP SMIM22 SMOC2 SNCG SOST SOX2 SPARCL1 SPINT2 SRXN1 STOM STON2 SUB1 SULF2 TAPBP TBCA TFF3 TFRC TGFBI TIMP1 TM4SF1 TMBIM6 TMEM106C TMEM14B TMT1A TNC TNFRSF21 TNFSF10 TNK2 TNNT1 TP63 TPD52 TPM2 TPT1 TRIM29 TSPAN7 TUBA1B TXN TXNIP UBC UCHL1 UPK1B UPK3BL1 WFDC2 ZNF655

Column: mmc23.xlsx-Stroma-0_05-0_2-Table_S12_The_differentially_expressed_genes_in_stroma_region_1_versus_stroma_region_2
Genes (67): ACTA2 ACTB ACTG1 ADAMTS2 ANTXR1 ANXA2 APOC1 APOE CALU CCN2 CES1 COL11A1 COL12A1 COL1A1 COL1A2 COL3A1 COL5A1 COL5A2 CTSB CTSD DERL3 ENO1 FN1 GNAS HTRA3 IFI30 IGFBP5 ITGA11 ITGB5 JCHAIN KRT18 KRT19 KRT7 KRT8 LOXL2 LYZ MFAP2 MGP MMP11 MT-CO2 MYL9 MZB1 NQO1 PFN1 PIM2 PKM PLAT PLAU POSTN PRDX1 S100A10 S100A11 SPARC SPP1 SSR4 SULF1 TAGLN THBS2 THY1 TIMP2 TIMP3 TPM1 TPM2 TUBA1A TUBA1B VCAN XBP1

Column: mmc24.xlsx-Stroma-0_05-0_2-Table_S13_The_crosstalk-related_genes_used_in_survival_analysis
Genes (72): ACKR1 ACKR3 ADM ANXA1 APP AXL CALCRL CAP1 CD44 CD46 CD47 CD55 CD74 CD8A CD96 CD99 COL1A1 COL1A2 COL4A1 COL4A2 COL6A1 COL6A2 COL6A3 CXCL1 CXCL16 CXCL8 CXCR4 F11R FN1 GAS6 INSR ITGA1 ITGA4 ITGA5 ITGA6 ITGAV ITGB1 ITGB4 ITGB5 JAG1 JAG2 JAM2 LAMA4 LAMA5 LAMB1 LAMB2 LAMB3 LAMC1 LGALS9 LRP1 MCAM MDK MIF MPZL1 NAMPT NOTCH1 NOTCH3 NOTCH4 NUCLEOLIN PILRA RETN SDC1 SDC4 SELE THBS1 THBS2 TIGIT TNFRSF12A TNFSF12 VEGFA VEGFB WNT5A
